Paper: PMC11250843
Gene lists read by software from the paper's tables and supplementary files (Rummagene). Names were converted to human gene symbols, whatever the organism studied; row order is not kept.

Column: 41467_2024_50171_MOESM4_ESM.xlsx-3-Supplementary_Data_3_Human_ENL-mut_Wilms_tumor_signature
Genes (425): ABCB1, ABCB4, ACCS, ACP3, ACSBG1, ACSM3, ADAM2, ADAM23, ADAM32, ADAMTS20, ADAMTSL1, ADGRG3, AHR, AIFM3, AKR1C3, ALCAM, ALOXE3, ALX1, ALX3, ALX4, AMBN, ANKRD22, ANKRD30B, ANKRD55, APCDD1, APELA, APOA2, APOB, ARG1, ARL9, ARSH, ART3, ARX, ASB9, ASTN2, ATP12A, B3GAT2, BACE2, BEST2, C11orf87, C1orf167, C22orf15, C2CD4C, C2orf80, C4orf36, C6orf141, CA8, CACNA1C, CACNA1I, CALHM6, CAMK1G, CAPNS2, CBLC, CBLN2, CCDC3, CCL21, CCND1, CD1D, CD44, CD48, CD5, CDH10, CDH20, CDK6, CES4A, CFAP97D1, CGNL1, CHL1, CHP2, CHRNA4, CIMIP4, CLCA2, CLDN11, CLMB, CLVS2, CNTN3, CNTN5, CNTNAP3, COL17A1, COL23A1, CPAMD8, CPNE4, CRIP3, CRIPTO, CRYAA, CRYBA4, CRYBG2, CST1, CXCL11, CYP19A1, CYP39A1, DAAM2, DCSTAMP, DGKI, DHDH, DIO3, DIRAS2, DKK1, DKK4, DLL1, DLX3, DLX4, DMP1, DNAH8, DNER, DPP10, DSCAM, DYTN, ECRG4, EDIL3, EDNRA, ENPP2, ENPP3, ENTPD3, ENTREP2, ERVV-1, EVPLL, F12, FAM131B, FAM162B, FAM163B, FBXO2, FBXW10, FBXW10B, FER1L6, FGF17, FGF20, FGFBP1, FKBP6, FLT3, FOXN1, FREM3, FUT8, FZD10, FZD8, GABRA5, GAGE10, GAL, GALNTL6, GAS2, GBP6, GBP7, GC, GCOM1, GFI1B, GFRA2, GJA8, GLB1L3, GLRX, GNG4, GPR151, GPR85, GRIA3, GRID2, GSTA1, GSTA2, GSTM5, GUCY2D, H1-1, HAPLN1, HDAC9, HEPHL1, HES2, HFE, HOXA13, HOXA5, HOXA6, HOXB3, HOXB5, HOXB6, HOXB7, HOXB9, HOXC10, HOXC12, HS3ST5, HSD17B2, HSF4, HTR1D, HTR1E, HTR7, IFI44, IFNW1, IKZF3, IL12RB2, IL31, IL31RA, INHBA, IPCEF1, IRF6, IRX3, IRX5, IRX6, ISM1, KCND2, KCNE1, KCNJ5, KCNK4, KCNQ5, KCTD14, KCTD19, KIAA1549L, KIF25, KLHDC8A, KRT13, KRT2, KRT36, KRT5, KRT74, KRT85, KRT86, KRTCAP3, LAMA3, LAMB3, LAMB4, LCN1, LEMD1, LGI2, LHCGR, LIX1, LKAAEAR1, LMX1A, LRP4, LRRC15, LRRN3, LRRTM1, LUZP2, LY6G6D, MAGI3, MCF2, MCTP2, MED12L, MEIOB, METTL21C, MGAT4C, MLLT3, MMP17, MMP21, MMP25, MMP28, MMP9, MOCOS, MORC1, MPP4, MROH2A, MROH9, MSTN, MSX2, MT1A, MT1M, MT3, MTNR1A, MUCL1, MYC, MYH11, MYH13, MYZAP, NDP, NDST3, NEGR1, NELL1, NEU4, NFKBIZ, NKAIN2, NKX3-2, NOTUM, NPFFR2, NPY, NR5A2, NRN1, NRXN3, NSG1, NTM, NUTM2F, NWD1, NWD2, OGFRL1, OLFM1, OLFM3, OPCML, OPRPN, OR51E2, ORM1, ORM2, OTC, OTOA, OTOS, OVCH2, OXCT2, PAEP, PAX5, PCDH20, PCDHGB2, PCP4, PDE1C, PDE4D, PGCKA1, PI3, PIWIL1, PIWIL2, PLEKHG4, PLK2, PLPP4, PNMT, PPP1R14D, PPP1R1B, PRAC1, PRAC2, PRDM6, PRM3, PROKR1, PRPH, PSAPL1, PSCA, PTGER2, PTGER3, PTH2, R3HDML, RAB3C, RASSF6, RBPJL, RELN, RFX6, RGS10, RHOH, RLBP1, RNASE3, RNF43, RTL4, RUNDC3B, S100P, SAMD13, SATB2, SBSPON, SCEL, SEMA3E, SEMG2, SERPINA5, SERPINB5, SERPINB7, SERPINI1, SGMS2, SHISA6, SIGLEC15, SIM2, SLC16A8, SLC16A9, SLC17A3, SLC26A7, SLC26A8, SLC27A5, SLC27A6, SLC30A10, SLC35F2, SLC5A8, SLC6A17, SLC6A2, SLC6A4, SLC7A11, SLC9A5, SLCO1B3, SLCO5A1, SLPI, SMIM43, SNAI2, SORBS2, SORCS2, SPACA3, SPATA13, SPATA31E1, SPMAP2, SPOCK3, SPRR2F, SPTBN5, SPTLC3, STAC, STK31, STRC, STXBP5, SUSD5, SYT16, TAC1, TACR2, TBX5, TCIM, TDRD6, TDRD9, TENM1, TENM2, TEX30, TFF1, TG, THSD4, THSD7B, TIAM2, TLL1, TMEFF2, TMEM61, TNFRSF18, TOX3, TP53AIP1, TPO, TPST2, TRABD2A, TRIB1, TRIM43B, TRPC5, TRPM3, TRPM6, TTC29, UBL4B, UGT2B11, UGT8, UNC5D, VAV3, VEGFC, VSNL1, VXN, WDR49, WDR86, WFDC5, WIPF3, WNT11, WNT4, ZFHX3, ZMAT4

Column: 41467_2024_50171_MOESM4_ESM.xlsx-14-Supplementary_Data_15_Genes_differentially_expressed_between_DMSO_and_TDI-11055_treatment_in_ENL-WT_T1_and_T2_HEK293_cell_lines
Genes (7): ACTA2, ACTBL2, ARC, HSPB8, KRT17, UPP1, ZCCHC12

Column: 41467_2024_50171_MOESM4_ESM.xlsx-14-Unnamed_1
Genes (9): FOXD1, ID4, IRS4, NR2F2, SLIT2, SOX3, SOX4, TFAP2A, TXNDC5

Column: 41467_2024_50171_MOESM4_ESM.xlsx-14-Unnamed_3
Genes (34): ABTB3, ACTBL2, ADAMTS8, ANKRD1, ANKRD33B, CCN2, CCND1, CD44, CHST15, CPA4, EDN1, ETS1, HCN4, ITGB3, KRT17, KRT18, LBH, MAMLD1, MEST, MN1, NES, NFE2L3, NOG, NPPB, PLXNA2, SLC2A3, SLC7A5, STC2, THBS1, TPM1, UBASH3B, UPP1, ZCCHC12, ZMIZ1

Column: 41467_2024_50171_MOESM4_ESM.xlsx-14-Unnamed_4
Genes (49): BAMBI, CACNB4, CBX3, CDKN2B, CDKN2C, CRISPLD1, DAPK1, DKK1, DOCK4, ENDOG, EPHA7, FLT1, FMN2, GAS1, HNRNPA2B1, HOXA10, HOXA11, HOXA13, HOXA3, HOXA5, HOXA9, IRS4, LGR4, LGR5, MAML2, MARCKS, MOXD1, NFKBIZ, NR2F2, NRP1, PCDH18, PLEKHG1, PLXDC2, PPP1R14B, PPP1R14C, PRKAR2B, PRSS12, PTDSS1, ROBO1, RPRM, S1PR1, SEMA3C, SEMA3D, SKAP2, SMAD9, SOX4, TXNDC5, WNT5A, ZNF503

Column: 41467_2024_50171_MOESM4_ESM.xlsx-14-Unnamed_6
Genes (53): ABTB3, ACTA2, ACTBL2, ANKRD1, CCBE1, CCN2, CPA4, EDN1, EFEMP1, FADS3, FAM43A, FSTL3, HNRNPA1, HOXC4, HSPB8, IGFBP7, ITGB3, KRT17, KRT18, KRT8, KRT80, LBH, LOC728392, LOXL1, MAFK, MAP3K7CL, METRNL, MMP2, MN1, MT2A, MYBL1, NES, NEURL1B, NFE2L3, NPPB, PDGFB, PDP1, PLAT, PLAUR, PLXNA2, PRR5L, SERPINE1, SGK1, SLC2A3, SLCO2A1, SYNPO, TAGLN, THBS1, TIMP3, TPM1, UPP1, ZCCHC12, ZMIZ1

Column: 41467_2024_50171_MOESM4_ESM.xlsx-14-Unnamed_7
Genes (62): ATP11C, CBX3, CDKN2B, CDKN2C, DAPK1, DKK1, DOCK4, EFNB2, EPHA7, FLT1, FMN2, GAS1, HNRNPA2B1, HOXA10, HOXA11, HOXA13, HOXA3, HOXA5, HOXA9, HOXB5, HOXC13, HOXC9, HOXD11, HOXD9, ID3, IQGAP2, IRS4, JUN, KCTD12, LGR4, LGR5, LRP4, MLLT1, MOXD1, NFKBIZ, NOMO3, NR2F2, NRP1, PCDH10, PCDH17, PCDH18, PLPP3, POU3F2, PRKAR2B, PRSS12, PTDSS1, RASSF8, RFX6, ROBO1, S1PR1, SEMA3C, SEMA3D, SKAP2, SLIT2, SMAD9, SOX11, SOX4, SPEN, TBX3, UNC5C, WNT5A, ZNF503

Column: 41467_2024_50171_MOESM4_ESM.xlsx-15-Supplementary_Data_14_Genes_differentially_expressed_between_ENL-T1_T2_and_WT_HEK293_cell_lines
Genes (182): ABCC8, ACAN, ACE2, ADAMTS18, ADCYAP1, ADGRG1, AMOTL2, ANGPTL2, ANO9, ANXA3, AOX1, AP1M2, ARHGDIB, ARL14, ATP2A3, BARX2, BDNF, BEST3, BNIP3, BSPRY, C1S, CACNG4, CCKBR, CD1D, CD68, CD99, CDCP1, CDH1, CDH3, CFAP58, CHRM3, CLCN4, CLDN1, CNN1, COL17A1, COL3A1, COL5A3, COL7A1, CPA4, CR2, CRACDL, CRB3, CSDC2, CSRP1, DENND1C, DKK1, DNAH3, DPP4, DUSP5, DUSP8, ECM1, ELAPOR1, ELSPBP1, EMP1, EPHA1, ESRP1, ETV4, ETV5, FA2H, FILIP1L, FLT1, FMN2, FOSL1, FOSL2, FSTL1, FSTL3, GABRA2, GBP3, GLIPR1, GLP2R, GPC5, HAP1, HBEGF, HHIP, HLA-DRB5, HOXA1, HOXA10, HOXA11, HOXA13, HOXA3, HOXA5, HOXA6, HOXA9, HOXB5, HOXB6, HPCAL4, HRH1, IGFBP3, IGFN1, IGSF10, IL32, IL7R, INAVA, ITGA8, ITGA9, ITGB4, ITGB6, JPH2, KCNAB3, KIF26B, KRT80, L1CAM, LAMA2, LAMC2, LGR5, LRRC38, MAFF, MEI1, MITF, MME, MMP10, MMP24, MOXD1, MYOCD, MYOF, MYOM1, NACAD, NCF2, NEXN, NFKBIZ, NGF, NPTX2, NPY, NR4A1, NRG1, NT5E, OR51E2, PADI2, PCDH10, PHACTR1, PLEK2, PPP1R14C, PSG4, PTGER3, PTGS2, RBP4, RFX6, RGL3, RGS2, RIPOR2, ROS1, RPS6KL1, RSPO3, RSPO4, S1PR1, SAMD4A, SERPING1, SERTAD1, SFN, SKAP2, SLC22A3, SLC6A17, SORCS1, SPOCK1, SSTR1, STYK1, SULT1C2, SYNGR3, SYTL5, TAGLN, TENT5B, TGFB1I1, TGFBI, TGM2, TINAGL1, TLL1, TMEFF2, TMEM200A, TMEM217, TMEM38A, TMEM45B, TNFRSF12A, TNFSF15, TRPA1, TSPAN2, TUBA4A, UBE2QL1, UNC13D, UPP1, VSNL1, WNT5A, ZFP36

Column: 41467_2024_50171_MOESM4_ESM.xlsx-15-Unnamed_1
Genes (85): ADAMTS1, ADAMTS9, AMOT, ANK1, APLN, AR, BMF, BMP3, CCBE1, CDH6, COL14A1, COLGALT2, CRLF1, CXCR4, CXXC4, CYP4X1, DEPP1, EMX1, FAT4, FREM2, FZD10, GK, GPRIN3, HEY1, HOXB4, HOXC4, ID2, IFIT1, IGFBP5, INSIG1, INTS6L, IRS4, ISL1, KIAA1549L, KLHL4, LMO1, MAML3, MAP2K6, MAPT, MGARP, MID1IP1, MLLT1, MMP15, MPPED2, MT1X, MYCN, NRG2, NRG3, NTRK3, PBX1, PCDH19, PGR, PLCH1, PLCXD3, PLXNA2, PLXNA4, POSTN, POU3F3, PREX2, PROX1, PRPS2, RADX, RSPO2, RTN4RL1, SAT1, SEMA6D, SFRP2, SHISA2, SOX2, SOX21, SOX3, ST3GAL1, STRA6, TCIM, TEX15, TMEM255A, TMEM47, TMT1A, TRIM22, TSC22D3, UNC5A, VAT1L, WNT6, ZCCHC12, ZNF711

Column: 41467_2024_50171_MOESM4_ESM.xlsx-15-Unnamed_3
Genes (140): ACAN, ADAMTS18, ADGRG1, AOX1, AP1M2, APLP1, APOE, ATP2A3, BARX2, BICDL1, BSPRY, CACNG4, CCKBR, CDCP1, CDH1, CDH3, CHRM3, CLCN4, CLDN3, CLDN7, COL17A1, COL3A1, COL5A3, COL7A1, CR2, CRB3, CUTA, DCHS1, DENND1C, DKK1, DKK3, DLK2, ELAPOR1, EPCAM, EPHA1, ESRP1, ETV4, ETV5, FA2H, FAM131B, FGD5, FILIP1L, FLT1, FMN2, FOSL2, FRY, FSTL1, GABRA2, GBP3, GLP2R, HBEGF, HLA-DRB5, HOXA10, HOXA11, HOXA13, HOXA3, HOXA5, HOXA6, HOXA9, IGFN1, IGSF10, IL32, ITGA8, ITGA9, ITGB4, KCNAB3, KCNK6, KDF1, KIF1A, KRT80, L1CAM, LAMC2, LGR5, LRRC38, LRRC4B, MAFF, MME, MMP24, MOXD1, MYH14, MYOCD, MYOF, NACAD, NCF2, NELFE, NEXN, NFKBIZ, NOMO3, NPR3, NPTX2, NPY, NT5E, NXPH3, OR51E2, PCDH10, PCDHAC1, PHACTR1, PIEZO2, PLEK2, PLEKHG6, PSG4, PTGER3, PTGS2, RBP4, RFX6, RGL3, RIPOR2, ROR2, RSPO3, RSPO4, RYR1, SLC15A1, SLC22A17, SLC22A3, SLC6A17, SNCA, SORCS1, SPINT2, STMND1, STYK1, SYTL5, TAGLN, TGFA, TGFBI, TINAGL1, TLL1, TMEFF2, TMEM200A, TMPRSS6, TNFSF15, TNNT1, TNS1, TRPA1, UBE2QL1, UNC13D, UPP1, WFDC2, WIF1, WNT5A, YBX2

Column: 41467_2024_50171_MOESM4_ESM.xlsx-15-Unnamed_4
Genes (42): ADAMTS1, AMOT, ARC, C11orf96, CDH6, COLGALT2, CXCR4, CXXC4, DEPP1, EGR3, HEY1, ID2, IGFBP5, INSIG1, IRS4, KCNJ2, KLHL4, LRRN1, MAP2K6, MLLT1, MT1X, MYC, MYCN, PCDH19, PLCXD3, POSTN, POU3F3, PREX2, PROX1, PRPS2, SAT1, SKIC2, SOX21, SOX3, TCIM, TENM4, TEX15, TMT1A, TSC22D3, WNT6, ZCCHC12, ZNF711
